Paper: PMC7822327
Gene lists read by software from the paper's tables and supplementary files (Rummagene). Names were converted to human gene symbols, whatever the organism studied; row order is not kept.

Column: pone.0240769.s003.xlsx-Table_S2-Probe
Caption: CCNB1-negative samples (Fig 3F) including CCNB1 along with many other known cell-cycle regulated transcripts (**S2 Table**)  Genes differentially expressed between CCNB1 negative and positive cells.Genes differentially expressed between RNAseq libraries of CCNB1 –ve and +ve MCF7 cells sorted by flow cytometry. Genes identified by DESeq2, p<0.05.(XLSX)  Click here for additional data file
Genes (134): DLGAP5, CENPI, CCNB2, KIF2C, PRR11, RANGAP1, DEPDC1B, CIT, CKAP2, PHF19, PLK1, SUN2, GTSE1, CCNE2, KNSTRN, KIF20A, CCNA1, CDCA2, ASPM, BIRC5, TACC3, PIF1, STARD8, SMTN, NUF2, CDC25C, CLSPN, AURKB, NALF1, CKAP2L, NDE1, CDCA8, SYNE1, ARHGAP19, CENPA, NCAPH, CNTRL, NEURL1B, UBALD2, KIF20B, KIFC1, ARL6IP1, TROAP, NCAPD2, FAM111B, CDC20, MTCL2, RGS3, MYEF2, SRGAP2, KNL1, GDF15, PTTG1, TIPE1, GAS2L3, AREG, BORA, AURKA, SACK1D, GPSM2, IQGAP3, UBE2C, RNF26, NEK2, RIBC2, CENPE, DBF4B, KIF4A, KIF11, VANGL1, DDIT4, WDR76, ARHGAP11A, HMMR, NUSAP1, BRD8, CCNF, KIF23, UBE2S, HP1BP3, ATF7IP, CCDC85C, CENPF, RUMY1, NCAPG, CEP70, KIF14, SGO2, BUB1B, ANLN, SPDL1, SPAG5, CDK1, G2E3, PSRC1, H3C8, BUB1, NDC80, CDKN3, CABYR, ESRP1, ARRDC3, ARHGEF39, CDC25B, LBR, TOP2A, ZNF165, TRIM59, CCNA2, TMT1A, PRC1, CDC27, CDCA3, DBF4, PIMREG, PAK6, ALPK1, ESPL1, CCNB1, TUBA1C, RUMY2, TTK, TPX2, CKS2, CKAP5, RACGAP1, KPNA2, ECT2, FAABTP, MKI67, KIF18A, INCENP, CEP55, DEPDC1
